Paper: PMC7181646 (part 1 of 2)
Gene lists read by software from the paper's tables and supplementary files (Rummagene). Names were converted to human gene symbols, whatever the organism studied; row order is not kept.

Column: 41523_2020_157_MOESM3_ESM.xlsx-DCIS_com_Upstream_Analysis-Unnamed_0
Caption: integrin β3, p-Src, p-STAT3, and p-mTOR (Supplementary Fig. 3a, b). Interestingly, Ingenuity pathway analysis (IPA)**1**  Supplementary data 1
Genes (301): AATF, ACTN4, APBB1, ARID1B, ARID5A, ARNT, ARNT2, ATF1, ATF2, ATF3, ATF4, ATOH1, BACH2, BATF, BCL3, BCOR, BHLHA15, BORCS8-MEF2B, BRCA1, BTG1, CARM1, CBL, CCND1, CCNH, CCNT1, CDKN2A, CDX2, CEBPA, CEBPB, CEBPD, CEBPE, CITED1, COPS5, CREB1, CREBBP, CTNNB1, CUX1, CYLD, DACH1, DACH2, DDIT3, DDX54, DNAJB6, E2F1, EBF1, EED, EGR1, EGR2, EGR3, EHF, ELF1, ELF3, ELF5, ELK1, ELK3, ELK4, ELL, EMX2, EP300, EPAS1, ETS1, ETS2, ETV1, ETV4, ETV5, EZH2, FANK1, FOS, FOSB, FOSL1, FOXC1, FOXC2, FOXF1, FOXK2, FOXM1, FOXO1, FOXO3, FOXO4, FOXP1, GABPA, GATA1, GATA3, GATA4, GFI1, GFI1B, GLIS2, GTF2I, GTF2IRD1, HDAC1, HDAC3, HDAC6, HDAC9, HIF1A, HIF3A, HINFP, HIVEP2, HLX, HMGA1, HMGN1, HNF4A, HNRNPD, HNRNPK, HOXA10, HOXA11, HOXA3, HOXA7, HOXB4, HOXB5, HOXD3, HSF2, HTATIP2, HTT, ID2, ID3, ID4, IFI16, IKZF1, IKZF3, ILF2, ILF3, JDP2, JUN, JUNB, KAT2B, KCNIP3, KDM5A, KDM5B, KIDINS220, KLF10, KLF11, KLF17, KLF2, KLF4, KLF7, LMO4, LMX1A, LMX1B, LRRFIP1, MAGED1, MAZ, MDM2, MECOM, MED1, MEF2A, MEF2C, MEF2D, MEIS1, MEN1, MEOX2, MESP1, MESP2, MITF, MTA1, MTA2, MTDH, MTPN, MYB, MYC, MYCN, MYOD1, MYOG, NAB2, NCOA1, NCOA6, NCOR2, NFATC1, NFATC2, NFATC3, NFATC4, NFKB1, NFKBIA, NKX3-1, NOSTRIN, NOTCH1, NOTCH2, NOTCH3, NOTCH4, NPAS3, NPM1, NRL, ONECUT2, PA2G4, PAX2, PAX4, PAX5, PBX1, PBX2, PDX1, PHB2, PIAS2, PML, POU2F2, POU4F3, POU5F1, PPARGC1A, PRDM1, PRRX1, PSMC5, PSMD10, RB1, RBFOX2, RBL1, RBPJ, RCAN1, REL, RELA, RING1, RUNX1, RUNX2, SCX, SHOX, SIM1, SIM2, SIRT1, SIRT2, SIX6, SMAD3, SMAD4, SMAD7, SMARCA4, SMARCB1, SMARCE1, SNAI1, SNAI2, SOX10, SOX11, SOX17, SOX2, SOX5, SOX9, SP1, SP100, SP2, SP3, SP4, SPDEF, SPI1, SPZ1, SQSTM1, SRA1, SRF, STAT1, STAT3, STAT4, STAT5A, STAT5B, SUB1, TAF4B, TAF6, TARDBP, TAX1BP3, TBL1X, TBPL1, TBX18, TCF3, TCF4, TCF7, TCF7L1, TCF7L2, TEAD4, TFAP2A, TFAP2B, TFAP2C, TFAP4, TFDP1, TGFB1I1, TLE1, TLX1, TOB1, TOX, TP53, TP63, TP73, TRERF1, TSC22D3, TWIST1, TWIST2, UBE2V1, UHRF1, VAV1, VAV2, VHL, VSX2, WDR5, WT1, YAP1, YBX1, YBX3, YY1, YY2, ZBTB46, ZBTB49, ZBTB7A, ZFAT, ZFP36, ZGPAT, ZIC1, ZIC2, ZMIZ2, ZNF382, ZNF467

Column: 41523_2020_157_MOESM3_ESM.xlsx-SUM225_Upstream_analysis-Unnamed_0
Caption: integrin β3, p-Src, p-STAT3, and p-mTOR (Supplementary Fig. 3a, b). Interestingly, Ingenuity pathway analysis (IPA)**1**  Supplementary data 1
Genes (417): AATF, APBB1, ARID1A, ARID5A, ARNT2, ASCL1, ATF3, ATF4, ATOH1, BACH2, BATF, BCL6, BCOR, BHLHA15, BMI1, BORCS8-MEF2B, BRCA1, BRCA2, BRD7, BRF1, BTG1, CARM1, CBFB, CBL, CBX1, CBX2, CBX3, CBX5, CCND1, CCNE1, CCNH, CCNT1, CDKN2A, CDX2, CEBPA, CEBPB, CERS2, CGGBP1, CLOCK, CNOT7, COPS5, CREB1, CREB3, CREBBP, CTCF, CTNNB1, CUX1, CXXC1, CYLD, DACH1, DACH2, DAXX, DDIT3, DLX2, DLX3, DMRT1, DMTF1, DNAJB6, E2F1, E2F4, E2F5, E2F7, E2F8, EBF1, EBF4, EED, EGR1, EGR2, EGR3, EHF, EHMT1, EHMT2, ELF4, ELK1, ELL, ELOA, EMX2, EN1, EOMES, EP300, EPAS1, ERG, ETS1, ETS2, ETV1, EZH2, FANK1, FOS, FOXA1, FOXC1, FOXD3, FOXG1, FOXH1, FOXK2, FOXM1, FOXO1, FOXO3, FOXO4, FOXP3, GATA1, GATA2, GATA3, GATA4, GFI1, GFI1B, GLI1, GLI2, GLI3, GPS2, GRHL2, GSC, GTF2B, GTF2I, HBP1, HDAC1, HDAC2, HDAC3, HDAC7, HDAC9, HES1, HES6, HEXIM1, HEY1, HIC1, HIF1A, HIF3A, HLX, HMGA1, HMGN1, HNF4A, HNRNPD, HOXA10, HOXA11, HOXA13, HOXA2, HOXA3, HOXA5, HOXA7, HOXA9, HOXB13, HOXB5, HSF1, HSF2, HTATIP2, HTT, HUWE1, ID1, ID2, ID3, ID4, IFI16, IKZF1, IKZF2, IKZF3, ILF2, ILF3, ING1, ING4, IRF1, IRF2, IRF3, IRF4, IRF5, IRF7, IRF8, IRF9, JADE1, JARID2, JDP2, JUN, KAT5, KDM4A, KDM5A, KDM5B, KEAP1, KLF10, KLF11, KLF16, KLF17, KLF2, KLF4, KLF5, KLF6, KLF7, KMT2A, LBX1, LCOR, LDB1, LEF1, LMO2, LMX1A, LMX1B, LRRFIP1, MAGED1, MAX, MAZ, MDM2, MDM4, MECOM, MED1, MED15, MEF2A, MEF2C, MEF2D, MEIS1, MEN1, MEOX2, MESP1, MESP2, MITF, MKX, MSX1, MTA2, MTDH, MTF2, MTPN, MYB, MYC, MYCN, MYF5, MYF6, MYOD1, MYOG, N4BP2L2, NAB2, NCOA2, NCOA6, NCOR1, NCOR2, NDN, NEUROD1, NEUROD2, NFATC2, NFATC4, NFE2L2, NFIC, NFIL3, NFKB1, NFKBIA, NFYA, NKX2-3, NKX3-1, NKX3-2, NOC2L, NOSTRIN, NOTCH1, NOTCH2, NOTCH3, NOTCH4, ONECUT2, PAX3, PAX9, PBX1, PHB2, PHF1, PHOX2A, PIAS1, PIAS2, PLAGL1, PML, POU2F2, POU4F1, POU5F1, PPP1R13L, PRDM1, PRDM16, PROX1, PRRX1, PSMC5, PSMD10, PSMD9, PTTG1, PURA, PYCARD, RB1, RBBP7, RBL1, RBPJ, REL, RELA, RELB, RING1, RNF2, RRP1B, RUNX1, RUNX2, SALL2, SCML2, SCX, SHOX, SIAH2, SIM1, SIRT1, SIRT2, SIX1, SIX6, SKI, SKIL, SMAD1, SMAD2, SMAD3, SMAD4, SMAD6, SMAD7, SMARCA1, SMARCA4, SMARCC1, SMARCD1, SMARCD3, SNAI1, SNAI2, SNW1, SOX10, SOX11, SOX2, SOX3, SOX5, SOX6, SOX9, SP1, SP100, SP110, SP2, SP3, SP4, SPDEF, SPI1, SPIC, SPZ1, SQSTM1, SRCAP, SREBF1, SRY, SS18, SSRP1, STAT1, STAT3, STAT4, STAT5A, STAT5B, STAT6, SUPT16H, SUPT5H, TADA3, TAF4, TAF4B, TAF6, TAL1, TARDBP, TBL1X, TBX1, TBX2, TBXT, TCF12, TCF21, TCF3, TCF4, TCF7L1, TCF7L2, TEAD4, TERF1, TERF2, TFAP2A, TFAP2B, TFAP2C, TFAP4, TFDP1, TGFB1I1, TIAL1, TLX1, TLX3, TOB1, TOX, TOX4, TP53, TP63, TP73, TRERF1, TRIM24, TRIM25, TRIM29, TRRAP, TSC22D3, TSG101, TWIST1, TWIST2, UXT, VAV1, VDR, VHL, VSX2, WT1, XBP1, YAP1, YBX1, YBX3, YEATS4, YY1, ZBED6, ZBTB16, ZBTB17, ZBTB33, ZBTB46, ZBTB49, ZBTB5, ZBTB7A, ZBTB7B, ZBTB7C, ZFAT, ZFP36, ZFPM2, ZGPAT, ZIC1, ZIC2, ZMIZ2, ZNF148, ZNF382

Column: 41523_2020_157_MOESM4_ESM.xlsx-RNAseq_KD_vs_Control_DEG-Gene_ID
Caption: in human mammary epithelial cells (HMEC) were used to annotate chromatin sequences that showed PS-7**2**  Supplementary data 2
Genes (1576): AAK1, AAR2, AARS2, ABCA13, ABCA3, ABCB11, ABCC5, ABHD10, ABHD17C, ABHD2, ABI2, ABL2, ABLIM1, ABRACL, ABTB3, ACACA, ACADM, ACBD5, ACLY, ACOX3, ACP5, ACTG2, ACTL8, ACTR6, ACVR1B, ACYP2, ADAM12, ADAR, ADCY6, ADCY9, ADD1, ADGRF1, ADGRF3, ADGRG2, ADGRG7, ADGRL1, ADORA1, ADORA2B, AFAP1, AFAP1L1, AFG2A, AGAP1, AGFG2, AGO1, AGO2, AGPAT3, AGR2, AHR, AIF1L, AIG1, AK6, AKAP13, AKNA, AKR1B1, AKT3, ALG10B, AMER1, AMFR, AMOT, AMOTL1, AMOTL2, ANAPC11, ANKFY1, ANKRA2, ANKRD1, ANKRD22, ANKS6, ANTXR2, ANXA1, AP1AR, AP1B1, AP1G1, AP2S1, AP3M2, APBB3, APLN, APOBEC2, APOBEC3G, ARCN1, AREG, ARFGEF2, ARFGEF3, ARGLU1, ARHGAP12, ARHGAP26, ARHGAP31, ARHGAP35, ARHGAP45, ARHGEF10L, ARHGEF12, ARID1A, ARID1B, ARL10, ARL13B, ARL4A, ARL6, ARL6IP6, ARLN, ARPC3, ARRB1, ARSB, ART3, ASB1, ASPHD2, ATAD3A, ATF1, ATOX1, ATP11A, ATP13A2, ATP2A2, ATP2B4, ATP5F1E, ATP5IF1, ATP5MC1, ATP5MJ, ATP5PF, ATP6AP2, ATP6V0A1, ATRAID, AXL, AZGP1, B2M, B4GALT1, BACE1, BAHD1, BANF1, BAZ2B, BBLN, BBS10, BCHE, BCKDHB, BCL11A, BCL2A1, BCL9, BCR, BEND3, BET1, BEX3, BIRC3, BLTP2, BLTP3A, BNIP3, BOC, BOK, BOP1, BRD4, BRK1, BRSK2, BSPRY, BST2, BTC, BTF3, BTG1, BTN3A3, C12orf43, C12orf57, C19orf47, C1R, C1orf116, C1orf198, C1orf210, C2CD2, C2CD5, C5, C6orf132, C6orf89, C8orf33, CA2, CA9, CABLES1, CACNA1D, CAD, CALB2, CALD1, CAMK2B, CAMSAP1, CANT1, CAP1, CAPN15, CAPN6, CAPN8, CAPRIN1, CAPS, CARMIL1, CASP1, CAVIN1, CBLB, CBR4, CBX2, CBX3, CBX5, CCDC191, CCDC6, CCDC71L, CCDC91, CCDC97, CCL20, CCL28, CCN1, CCN2, CCND1, CCND2, CCNF, CCNJL, CCNL2, CCNY, CD109, CD163L1, CD180, CD55, CD58, CD74, CD9, CDAN1, CDC23, CDC25A, CDC42EP3, CDC42SE1, CDC7, CDCA8, CDCP1, CDH13, CDH19, CDK1, CDK12, CDK7, CDR2L, CDS2, CEACAM1, CEBPD, CELSR1, CEMIP, CENPH, CENPO, CEP131, CEP170B, CEP250, CEP41, CEP44, CEP57, CEP70, CEP85, CERK, CES2, CETN2, CETN3, CFAP36, CFAP68, CFH, CGN, CHAF1A, CHD3, CHD7, CHD8, CHERP, CHMP1A, CHMP5, CHP1, CHST3, CHST4, CIAO2A, CIB1, CIBAR1, CIRBP, CKS1B, CKS2, CLCN5, CLDN1, CLDN20, CLDND1, CLEC16A, CLK1, CLN6, CLN8, CLPTM1L, CLUH, CMC1, CMTM6, CNFN, CNN2, CNNM1, CNNM4, CNOT9, CNTN3, COBL, COG6, COL17A1, COL4A1, COL4A2, COL9A3, COMMD6, COMMD8, COPA, COPG1, COPS9, COX17, COX5B, COX6A1, COX6B1, COX6C, COX7A2, COX7B, COX7C, COX8A, COXFA4, COXFA4L2, CP, CPE, CPT1A, CPVL, CRABP2, CREG1, CRYZ, CSNK1G1, CSNK2A2, CSPG4, CSRNP1, CSRP1, CSRP2, CST3, CSTA, CSTB, CTDP1, CTIF, CTPS2, CTSC, CTSL, CUX1, CWC27, CWF19L1, CXCL1, CXCL14, CXCL2, CXCL3, CXCL8, CYFIP2, DAPP1, DAZAP2, DBI, DBN1, DCAF1, DCTN1, DCTN4, DCTN6, DCX, DDA1, DDAH1, DDB1, DDX49, DDX51, DECR1, DENND2B, DEPP1, DEPTOR, DFFA, DGCR8, DGLUCY, DGUOK, DHRS13, DHRS3, DHTKD1, DHX33, DHX37, DHX38, DHX57, DHX9, DIDO1, DIPK2A, DKK1, DLGAP5, DLL1, DLST, DMBT1, DNAH17, DNAJC11, DNAJC16, DNAJC3, DNAJC5, DNMT3A, DNMT3B, DOCK3, DOCK5, DOCK6, DPM3, DPYD, DPYSL2, DPYSL3, DRAP1, DRC2, DSTYK, DTL, DTNB, DTX4, DUSP10, DUSP7, DYNC1H1, DYNLRB1, DYNLT3, DYSF, DZIP3, E2F2, EBF1, ECE1, EEF1D, EEF1E1, EFCAB7, EFNA5, EFTUD2, EGR3, EHMT2, EID1, EIF2A, EIF3E, EIF4A2, EIF4E, EIF4EBP2, EIF4G1, EIF4G2, ELF4, ELOA, ELOB, EMID1, EML2, ENDOD1, ENSA, ENY2, EP400, EPAS1, EPB41L4B, EPDR1, EPG5, EPHB2, EPN3, EPOP, EPPK1, ERBB3, ERC1, ERCC2, EREG, ERMP1, ERP29, ESD, ESRP2, ETHE1, ETV1, ETV3, ETV6, EVA1A, EVI5L, EXOC6B, EXOSC6, EYA3, F2R, FAAP100, FADS1, FAF2, FAM107B, FAM124A, FAM131B, FAM168A, FAM168B, FAM20C, FAM220A, FAM222B, FAM234B, FAM3C, FAM53C, FAM76B, FANCD2, FARP1, FARP2, FASTKD5, FAT2, FBLIM1, FBXL18, FBXL20, FBXO25, FBXO32, FBXO4, FBXO45, FERMT2, FERRY3, FEZ2, FGFBP1, FGFR2, FKBP14, FKBP7, FLNB, FLRT3, FN1, FNIP2, FOCAD, FOS, FOSL2, FOXI3, FOXK1, FOXK2, FOXM1, FOXP1, FOXQ1, FPGT, FRMD4B, FRMD5, FSTL1, FTH1, FYB1, FYCO1, FZD5, GABRE, GABRP, GADD45A, GALNT1, GALNT10, GALNT6, GAN, GAS1, GATAD2A, GATAD2B, GATM, GBF1, GCN1, GDI1, GDPD5, GEMIN4, GEMIN5, GFRA1, GGA2, GIMAP2, GJA5, GJB2, GJB4, GJB5, GJC1, GNAI2, GNAO1, GNAZ, GNL3L, GOLGA3, GON7, GPATCH8, GPC4, GPR137B, GPR161, GPRIN1, GPRIN3, GPX3, GPX8, GRAMD4, GRB14, GRIK2, GRN, GSAP, GSE1, GTF2F2, GTF3C1, GTF3C4, GUCY1B1, GULP1, GXYLT2, GYS1, H2AJ, H4C9, HAS2, HAT1, HBEGF, HCFC1, HCFC1R1, HDAC4, HDAC9, HDLBP, HEATR1, HEG1, HERC1, HERC2, HGH1, HIBADH, HIF1A, HIF1AN, HINT1, HIPK2, HLA-A, HMCN1, HMGB2, HMGN3, HMMR, HNMT, HNRNPDL, HNRNPH2, HOXA10, HPGD, HR, HS3ST1, HS3ST2, HS3ST3A1, HS3ST3B1, HSBP1, HSD17B10, HSP90B1, HSPB1, HSPE1, HSPG2, HTR7, HTRA1, HTT, HUWE1, IBA57, ID1, IDI1, IFI16, IFI27L2, IFITM2, IFITM3, IFNGR1, IFT57, IFT81, IGF1R, IGFBP3, IGFBP6, IGSF3, IL13RA2, IL15, IL17RA, IL17RD, IL18, IL1A, IL1B, IL1RN, IMPDH1, INAVA, INHBA, INO80C, INPP5A, INPP5K, INSR, INTS1, INTS3, INTS5, INTS6L, INTS8, IP6K1, IPPK, IQSEC1, IRAK2, IRX5, ISG20L2, ITGB1, ITGB2, ITGB3, ITGBL1, ITIH6, ITPKB, ITPRID2, IVD, IVL, IZUMO4, JADE3, JAG2, JRK, KATNAL1, KAZN, KBTBD11, KCNK2, KCTD14, KCTD20, KDM3B, KDM4B, KDM5B, KDM5C, KIAA1210, KIAA1549, KIAA1671, KIAA1755, KIF18A, KIF1B, KIF1C, KIF21A, KIRREL1, KITLG, KIZ, KLF2, KLHDC10, KLHL18, KLHL21, KLHL25, KLHL29, KMT2D, KNOP1, KPNA3, KPNA6, KRR1, KRT10, KRT23, KRT80, KYNU, LACC1, LACTB2, LAMA3, LAMC1, LAMTOR2, LAMTOR3, LAMTOR4, LAMTOR5, LARP4B, LARP7, LASP1, LCA5, LCN2, LEMD1, LEPR, LETM1, LGALS1, LGALS3BP, LGALS8, LIF, LIG1, LIMD1, LINGO2, LMLN, LMO4, LMX1B, LONRF3, LOXL2, LPAR6, LPCAT1, LRAT, LRIF1, LRIG1, LRRC59, LRRCC1, LRRK1, LSM12, LSS, LTBP2, LTBP4, LURAP1L, LUZP1, LY6E, LYPD3, MACF1, MAOB, MAP1S, MAP3K12, MAP3K14, MAP3K9, MAP4, MAP7D1, MAPKBP1, MAPRE3, MAPT, MARF1, MAST2, MAST3, MAT1A, MAVS, MAZ, MCAM, MCTP1, MDFI, MDM4, MDN1, MEGF8, METAP2, METTL14, METTL16, METTL18, METTL2A, MFSD12, MGAM2, MGAT5, MGP, MGRN1, MGST3, MICAL2, MICAL3, MICB, MICOS13, MICU2, MID1, MIDEAS, MIEF1, MIPOL1, MLEC, MLXIP, MMD, MME, MMP14, MMP15, MMP2, MMP28, MND1, MORF4L1, MPP2, MRAS, MRGPRX3, MRPL33, MRPL42, MRPL50, MRPS16, MRPS21, MRPS33, MRPS6, MRTFA, MSANTD4, MSANTD7, MT2A, MTA2, MTCL2, MTERF1, MTF1, MTHFD2L, MTLN, MTMR10, MTMR12, MTMR14, MTMR4, MTOR, MTR, MYB, MYBBP1A, MYBPC1, MYD88, MYH10, MYH14, MYH9, MYL12B, MYL9, MYLK, MYO10, MYO9B, MZT1, NAA50, NACA, NACC1, NACC2, NAE1, NALCN, NAMPT, NANOS1, NAT10, NAT14, NAV1, NAV2, NBEA, NBEAL2, NCAM1, NCDN, NCK1, NCKIPSD, NCOA1, NCOA5, NCOA6, NCS1, NDRG1, NDST1, NDUFA1, NDUFA12, NDUFA3, NDUFA5, NDUFB1, NDUFB4, NDUFB5, NDUFB6, NDUFS5, NEDD1, NEDD4L, NEDD9, NEK6, NEO1, NES, NEU3, NEURL1B, NFASC, NFATC2IP, NFATC3, NFE2L3, NFIA, NFIB, NFIX, NFKBIZ, NFRKB, NFYB, NGEF, NHS, NHSL1, NIBAN1, NIPA2, NIPSNAP3A, NME1, NOAZFP, NOC2L, NOCT, NOL4L, NOL6, NOL9, NOLC1, NOM1, NOP10, NOP14, NOP9, NOTCH1, NOTCH2, NOTCH3, NPLOC4, NPTXR, NR3C1, NRTN, NSA2, NSF, NSMF, NSUN2, NT5C3A, NT5DC1, NT5DC3, NT5DC4, NT5E, NTNG1, NTRK2, NUCKS1, NUDCD2, NUDT12, NUP155, NUP214, NUP43, NUP50, NUP98, NUPR1, OBSL1, OCIAD1, OCIAD2, OCLN, ODR4, OSBPL2, OSR1, OTUD7B, P3H3, PADI2, PADI3, PAFAH1B2, PAFAH2, PAK2, PALLD, PAN2, PANX1, PBX1, PBX2, PCBP4, PCDH7, PCED1A, PCNX3, PCSK5, PCSK6, PCYOX1, PCYT1A, PDCD11, PDGFA, PDGFB, PDK4, PDLIM2, PDLIM5, PDPR, PECAM1, PES1, PEX26, PFDN2, PFDN4, PFDN5, PFKP, PGAM1, PGAM5, PHF19, PHF8, PHLDA1, PHLDB2, PHLPP2, PHRF1, PI3, PI4KA, PIGQ, PIP4K2A, PIP4K2B, PIP5K1A, PITX1, PKIB, PLA2G15, PLA2G4A, PLA2R1, PLAT, PLCB3, PLCG2, PLEC, PLEKHA6, PLEKHB2, PLEKHG2, PLEKHM3, PLIN3, PLPP5, PLRG1, PLSCR1, PLXDC2, PLXND1, PMEPA1, PNLIPRP3, PNPO, POC1B, PODXL, POFUT1, POLD1, POLE, POLE4, POLH, POLR1A, POLR1B, POLR2A, POLR2D, POLR2K, POLR2L, POLR2M, POLR3A, POLR3H, POMK, PON2, POP1, PPARG, PPARGC1B, PPIL4, PPP1CC, PPP1R15B, PPP1R37, PPP1R9B, PPP2R2B, PPP2R5D, PPRC1, PRDM4, PRDM8, PRELID3B, PRKAR2A, PRKDC, PRMT2IP, PRNP, PROCR, PROSER1, PRPF6, PRPF8, PRR12, PRR5L, PRSS22, PRSS23, PRUNE2, PSCA, PSIP1, PSMB9, PSMD2, PSME1, PTDSS1, PTGES, PTGFRN, PTHLH, PTN, PTPN14, PTPRJ, PTPRZ1, PTX3, PUM3, PVR, PYCARD, PYCR2, QNG1, QPCT, RAB11FIP3, RAB11FIP5, RAB15, RAB26, RAB28, RAB3D, RAB5IF, RAB8A, RABL6, RAD54L2, RAF1, RALB, RALGPS2, RAP2B, RAPGEF1, RARRES1, RASA1, RASSF3, RASSF6, RASSF8, RBBP5, RBM14, RBM19, RBM28, RBSN, RBX1, RCC2, RCCD1, RCN2, RCOR1, RECQL, RFXAP, RGMA, RGP1, RGS2, RGS9, RHBDF2, RIMKLA, RIMS3, RIN2, RIPK4, RIT1, RITA1, RMND5A, RNF144B, RNF150, RNF168, RNF169, RNF19A, RNF24, RNF31, ROMO1, RORB, ROS1, RPA3, RPAP1, RPL10, RPL12, RPL21, RPL22, RPL22L1, RPL27, RPL28, RPL31, RPL34, RPL35A, RPL36, RPL36AL, RPL37A, RPL38, RPL39, RPL41, RPL7L1, RPLP1, RPLP2, RPRD2, RPS11, RPS12, RPS19, RPS21, RPS24, RPS25, RPS26, RPS27, RPS27A, RPS28, RPS29, RPS9, RPTOR, RREB1, RRP12, RRP1B, RSRC2, RUBCN, RUMY2, RUMY3, RUMY4, RUSC2, S100A10, S100A11, S100A2, S100A4, S100A6, S100A8, S100A9, S100P, SAA1, SAA2, SACK1F, SAPCD2, SAR1A, SAT1, SATB1, SBF1, SCAMP5, SCAP, SCARA3, SCD, SCNN1B, SCOC, SCP2, SCPEP1, SCRN1, SCYL2, SDC2, SDC3, SDCBP, SDHAF4, SDHD, SEC14L1, SEC16A, SEC23A, SEC24C, SEC61B, SEC61G, SELENBP1, SELENOF, SELENOI, SEM1, SEMA3A, SEMA3D, SEMA3F, SEMA6B, SEMA7A, SEPTIN7, SERF2, SERPINB1, SERPINB8, SERPINE1, SF3A1, SF3B2, SF3B3, SF3B6, SFXN1, SGCE, SGK1, SGPL1, SH3BGRL, SH3BP4, SH3D19, SH3PXD2B, SHANK2, SHF, SHISA2, SHISA9, SIAE, SIK2, SIPA1L3, SKI, SKP1, SLC15A4, SLC16A3, SLC16A7, SLC20A1, SLC22A23, SLC23A2, SLC25A15, SLC25A23, SLC25A44, SLC26A2, SLC26A6, SLC27A4, SLC27A5, SLC35B4, SLC35E1, SLC35E2B, SLC35F6, SLC37A2, SLC37A3, SLC38A12, SLC38A7, SLC39A10, SLC39A9, SLC43A2, SLC45A4, SLC48A1, SLC4A2, SLC4A7, SLC4A8, SLC6A14, SLC6A15, SLC7A5, SLC7A6, SLFN5, SLITRK6, SLPI, SMARCA4, SMARCC1, SMARCD1, SMC1A, SMCR8, SMDT1, SMG6, SMIM19, SMIM30, SMOC1, SMPD4, SNCA, SNCG, SNRNP200, SNRNP27, SNRPD2, SNRPE, SNRPF, SNRPG, SNX16, SNX27, SNX6, SOCS2, SOD1, SON, SOS2, SOSTDC1, SP8, SPAG1, SPAG16, SPARC, SPECC1L, SPEN, SPESP1, SPOCK1, SPRING1, SPRR2D, SPSB1, SPTAN1, SPTBN1, SPTBN2, SPTSSB, SQLE, SQOR, SRC, SRCIN1, SRF, SRGAP1, SRP14, SRP9, SRRD, SRSF5, SS18, SSH2, SSR4, ST3GAL1, ST3GAL2, STAC2, STAT3, STAU2, STK10, STK40, SUB1, SUFU, SUMF1, SUPT6H, SURF4, SUSD6, SWAP70, SYF2, SYNM, SYPL1, TAF1A, TAF1D, TAGLN, TANC2, TBC1D15, TBC1D24, TBC1D9B, TBCA, TCEAL8, TCEAL9, TCN1, TCOF1, TCP11L1, TCTN1, TDRD5, TECPR1, TEKTIP1, TENT2, TET3, TEX2, TEX261, TFB1M, TFCP2L1, TFIP11, TGFA, TGFBR3, TGFBRAP1, THBS1, TIMCC, TIMM13, TJP1, TLE3, TLN1, TLN2, TLR4, TM4SF18, TMA16, TMA7, TMED4, TMED8, TMEM120B, TMEM127, TMEM128, TMEM131L, TMEM135, TMEM14C, TMEM154, TMEM167B, TMEM245, TMEM258, TMEM45A, TMEM63A, TMEM63C, TMEM68, TMEM97, TMSB10, TMSB4X, TMX2, TMX4, TNC, TNFAIP8, TNFRSF10A, TNFRSF10B, TNFSF14, TNFSF15, TNRC6C, TNS1, TNS4, TOMM40, TOMM7, TONSL, TOP3A, TOP3B, TOR1AIP2, TP53, TP53I11, TPM1, TPM2, TPRG1, TPRN, TRAF3, TRAK2, TRAM2, TRIM11, TRIM25, TRIM29, TRIM35, TRIP12, TRIQK, TRMT10A, TRMT11, TRMT112, TRMT6, TRRAP, TRUB2, TSC2, TSC22D1, TSC22D2, TSPAN1, TSPAN33, TSR1, TTC8, TTI1, TTPAL, TTYH3, TUBA1A, TUBE1, TUBGCP4, TUFT1, TWF1, TWNK, TWSG1, TXN, TXNDC17, TXNDC5, TXNIP, TYW3, UBA3, UBA52, UBE2E3, UBE2G2, UBE2O, UBE2Z, UBE3B, UBE4A, UBE4B, UBL5, UBN1, UBQLN4, UBR4, UFM1, UNC13B, UNC45A, UNC5B, UNC5CL, UQCC2, UQCR10, UQCRB, UQCRH, UQCRQ, URB1, URB2, UROS, USF2, USO1, USP22, USP40, USP7, UTP11, UXS1, UXT, VAMP4, VCL, VDR, VGLL3, VKORC1L1, VLDLR, VPS13D, VPS18, VPS51, VPS53, VSIG10, VWDE, WBP1, WBP1L, WBP4, WDFY2, WDR1, WDR19, WDR37, WDR81, WFS1, WNK1, WNK2, WNT9A, WSB2, WWC1, WWP2, XDH, XPO5, XPO6, XPO7, XRCC4, YEATS2, YLPM1, YPEL5, YWHAB, ZBED11, ZBED4, ZBED5, ZC3H12A, ZC3H3, ZC3H4, ZC3H6, ZC3HAV1, ZCCHC10, ZDHHC18, ZDHHC5, ZFAND1, ZFAND6, ZFTA, ZFYVE26, ZFYVE9, ZG16B, ZHX3, ZIC2, ZKSCAN2, ZNF112, ZNF142, ZNF226, ZNF25, ZNF260, ZNF264, ZNF274, ZNF280D, ZNF395, ZNF462, ZNF496, ZNF512B, ZNF609, ZNF629, ZNF692, ZNF70, ZNF711, ZNF746, ZNF777, ZNF778, ZNFX1, ZSWIM8, ZZEF1

Column: 41523_2020_157_MOESM4_ESM.xlsx-RNAseq_KD_vs_Control_DEG-GeneName
Caption: in human mammary epithelial cells (HMEC) were used to annotate chromatin sequences that showed PS-7**2**  Supplementary data 2
Genes (1578): AAK1, AAR2, AARS2, ABCA13, ABCA3, ABCB11, ABCC5, ABHD10, ABHD17C, ABHD2, ABI2, ABL2, ABLIM1, ABRACL, ABTB3, ACACA, ACADM, ACBD5, ACLY, ACOX3, ACP5, ACTG2, ACTL8, ACTR6, ACVR1B, ACYP2, ADAM12, ADAR, ADCY6, ADCY9, ADD1, ADGRF1, ADGRF3, ADGRG2, ADGRG7, ADGRL1, ADORA1, ADORA2B, AFAP1, AFAP1L1, AFG2A, AGAP1, AGFG2, AGO1, AGO2, AGPAT3, AGR2, AHR, AIF1L, AIG1, AK6, AKAP13, AKNA, AKR1B1, AKT3, ALG10B, AMER1, AMFR, AMOT, AMOTL1, AMOTL2, ANAPC11, ANKFY1, ANKRA2, ANKRD1, ANKRD22, ANKS6, ANTXR2, ANXA1, AP1AR, AP1B1, AP1G1, AP2S1, AP3M2, APBB3, APLN, APOBEC2, APOBEC3G, ARCN1, AREG, ARFGEF2, ARFGEF3, ARGLU1, ARHGAP12, ARHGAP26, ARHGAP31, ARHGAP35, ARHGAP45, ARHGEF10L, ARHGEF12, ARID1A, ARID1B, ARL10, ARL13B, ARL4A, ARL6, ARL6IP6, ARLN, ARPC3, ARRB1, ARSB, ART3, ASB1, ASPHD2, ATAD3A, ATF1, ATOX1, ATP11A, ATP13A2, ATP2A2, ATP2B4, ATP5F1E, ATP5IF1, ATP5MC1, ATP5MJ, ATP5PF, ATP6AP2, ATP6V0A1, ATRAID, AXL, AZGP1, B2M, B4GALT1, BACE1, BAHD1, BANF1, BAZ2B, BBLN, BBS10, BCHE, BCKDHB, BCL11A, BCL2A1, BCL9, BCR, BEND3, BET1, BEX3, BIRC3, BLTP2, BLTP3A, BNIP3, BOC, BOK, BOP1, BRD4, BRK1, BRSK2, BSPRY, BST2, BTC, BTF3, BTG1, BTN3A3, C12orf43, C12orf57, C19orf47, C1R, C1orf116, C1orf198, C1orf210, C2CD2, C2CD5, C5, C6orf132, C6orf89, C8orf33, CA2, CA9, CABLES1, CACNA1D, CAD, CALB2, CALD1, CAMK2B, CAMSAP1, CANT1, CAP1, CAPN15, CAPN6, CAPN8, CAPRIN1, CAPS, CARMIL1, CASP1, CAVIN1, CBLB, CBR4, CBX2, CBX3, CBX5, CCDC191, CCDC6, CCDC71L, CCDC91, CCDC97, CCL20, CCL28, CCN1, CCN2, CCND1, CCND2, CCNF, CCNJL, CCNL2, CCNY, CD109, CD163L1, CD180, CD55, CD58, CD74, CD9, CDAN1, CDC23, CDC25A, CDC42EP3, CDC42SE1, CDC7, CDCA8, CDCP1, CDH13, CDH19, CDK1, CDK12, CDK7, CDR2L, CDS2, CEACAM1, CEBPD, CELSR1, CEMIP, CENPH, CENPO, CEP131, CEP170B, CEP250, CEP41, CEP44, CEP57, CEP70, CEP85, CERK, CES2, CETN2, CETN3, CFAP36, CFAP68, CFH, CGN, CHAF1A, CHD3, CHD7, CHD8, CHERP, CHMP1A, CHMP5, CHP1, CHST3, CHST4, CIAO2A, CIB1, CIBAR1, CIRBP, CKS1B, CKS2, CLCN5, CLDN1, CLDN20, CLDND1, CLEC16A, CLK1, CLN6, CLN8, CLPTM1L, CLUH, CMC1, CMTM6, CNFN, CNN2, CNNM1, CNNM4, CNOT9, CNTN3, COBL, COG6, COL17A1, COL4A1, COL4A2, COL9A3, COMMD6, COMMD8, COPA, COPG1, COPS9, COX17, COX5B, COX6A1, COX6B1, COX6C, COX7A2, COX7B, COX7C, COX8A, COXFA4, COXFA4L2, CP, CPE, CPT1A, CPVL, CRABP2, CREG1, CRYZ, CSNK1G1, CSNK2A2, CSPG4, CSRNP1, CSRP1, CSRP2, CST3, CSTA, CSTB, CTDP1, CTIF, CTPS2, CTSC, CTSL, CUX1, CWC27, CWF19L1, CXCL1, CXCL14, CXCL2, CXCL3, CXCL8, CYFIP2, DAPP1, DAZAP2, DBI, DBN1, DCAF1, DCTN1, DCTN4, DCTN6, DCX, DDA1, DDAH1, DDB1, DDX49, DDX51, DECR1, DENND2B, DEPP1, DEPTOR, DFFA, DGCR8, DGLUCY, DGUOK, DHRS13, DHRS3, DHTKD1, DHX33, DHX37, DHX38, DHX57, DHX9, DIDO1, DIPK2A, DKK1, DLGAP5, DLL1, DLST, DMBT1, DNAH17, DNAJC11, DNAJC16, DNAJC3, DNAJC5, DNMT3A, DNMT3B, DOCK3, DOCK5, DOCK6, DPM3, DPYD, DPYSL2, DPYSL3, DRAP1, DRC2, DSTYK, DTL, DTNB, DTX4, DUSP10, DUSP7, DYNC1H1, DYNLRB1, DYNLT3, DYSF, DZIP3, E2F2, EBF1, ECE1, EEF1D, EEF1E1, EFCAB7, EFNA5, EFTUD2, EGR3, EHMT2, EID1, EIF2A, EIF3E, EIF4A2, EIF4E, EIF4EBP2, EIF4G1, EIF4G2, ELF4, ELOA, ELOB, EMID1, EML2, ENDOD1, ENSA, ENY2, EP400, EPAS1, EPB41L4B, EPDR1, EPG5, EPHB2, EPN3, EPOP, EPPK1, ERBB3, ERC1, ERCC2, EREG, ERMP1, ERP29, ESD, ESRP2, ETHE1, ETV1, ETV3, ETV6, EVA1A, EVI5L, EXOC6B, EXOSC6, EYA3, F2R, FAAP100, FADS1, FAF2, FAM107B, FAM124A, FAM131B, FAM168A, FAM168B, FAM20C, FAM220A, FAM222B, FAM234B, FAM3C, FAM53C, FAM76B, FANCD2, FARP1, FARP2, FASTKD5, FAT2, FBLIM1, FBXL18, FBXL20, FBXO25, FBXO32, FBXO4, FBXO45, FERMT2, FERRY3, FEZ2, FGFBP1, FGFR2, FKBP14, FKBP7, FLNB, FLRT3, FN1, FNIP2, FOCAD, FOS, FOSL2, FOXI3, FOXK1, FOXK2, FOXM1, FOXP1, FOXQ1, FPGT, FRMD4B, FRMD5, FSTL1, FTH1, FYB1, FYCO1, FZD5, GABRE, GABRP, GADD45A, GALNT1, GALNT10, GALNT6, GAN, GAS1, GATAD2A, GATAD2B, GATM, GBF1, GCN1, GDI1, GDPD5, GEMIN4, GEMIN5, GFRA1, GGA2, GIMAP2, GJA5, GJB2, GJB4, GJB5, GJC1, GNAI2, GNAO1, GNAZ, GNL3L, GOLGA3, GON7, GPATCH8, GPC4, GPR137B, GPR161, GPRIN1, GPRIN3, GPX3, GPX8, GRAMD4, GRB14, GRIK2, GRN, GSAP, GSE1, GTF2F2, GTF3C1, GTF3C4, GUCY1B1, GULP1, GXYLT2, GYS1, H2AJ, H4C9, HAS2, HAT1, HBEGF, HCFC1, HCFC1R1, HDAC4, HDAC9, HDLBP, HEATR1, HEG1, HERC1, HERC2, HGH1, HIBADH, HIF1A, HIF1AN, HINT1, HIPK2, HLA-A, HMCN1, HMGB2, HMGN3, HMMR, HNMT, HNRNPDL, HNRNPH2, HOXA10, HPGD, HR, HS3ST1, HS3ST2, HS3ST3A1, HS3ST3B1, HSBP1, HSD17B10, HSP90B1, HSPA14, HSPB1, HSPE1, HSPG2, HTR7, HTRA1, HTT, HUWE1, IBA57, ID1, IDI1, IFI16, IFI27L2, IFITM2, IFITM3, IFNGR1, IFT57, IFT81, IGF1R, IGFBP3, IGFBP6, IGSF3, IL13RA2, IL15, IL17RA, IL17RD, IL18, IL1A, IL1B, IL1RN, IMPDH1, INAVA, INHBA, INO80C, INPP5A, INPP5K, INSR, INTS1, INTS3, INTS5, INTS6L, INTS8, IP6K1, IPPK, IQSEC1, IRAK2, IRX5, ISG20L2, ITGB1, ITGB2, ITGB3, ITGBL1, ITIH6, ITPKB, ITPRID2, IVD, IVL, IZUMO4, JADE3, JAG2, JRK, KATNAL1, KAZN, KBTBD11, KCNK2, KCTD14, KCTD20, KDM3B, KDM4B, KDM5B, KDM5C, KIAA1210, KIAA1549, KIAA1671, KIAA1755, KIF18A, KIF1B, KIF1C, KIF21A, KIRREL1, KITLG, KIZ, KLF2, KLHDC10, KLHL18, KLHL21, KLHL25, KLHL29, KMT2D, KNOP1, KPNA3, KPNA6, KRR1, KRT10, KRT23, KRT80, KYNU, LACC1, LACTB2, LAMA3, LAMC1, LAMTOR2, LAMTOR3, LAMTOR4, LAMTOR5, LARP4B, LARP7, LASP1, LCA5, LCN2, LEMD1, LEPR, LETM1, LGALS1, LGALS3BP, LGALS8, LIF, LIG1, LIMD1, LINGO2, LMLN, LMO4, LMX1B, LONRF3, LOXL2, LPAR6, LPCAT1, LRAT, LRIF1, LRIG1, LRRC59, LRRCC1, LRRK1, LSM12, LSS, LTBP2, LTBP4, LURAP1L, LUZP1, LY6E, LYPD3, MACF1, MAOB, MAP1S, MAP3K12, MAP3K14, MAP3K9, MAP4, MAP7D1, MAPKBP1, MAPRE3, MAPT, MARF1, MAST2, MAST3, MAT1A, MAVS, MAZ, MCAM, MCTP1, MDFI, MDM4, MDN1, MEGF8, METAP2, METTL14, METTL16, METTL18, METTL2A, MFSD12, MGAM2, MGAT5, MGP, MGRN1, MGST3, MICAL2, MICAL3, MICB, MICOS13, MICU2, MID1, MIDEAS, MIEF1, MIPOL1, MLEC, MLXIP, MMD, MME, MMP14, MMP15, MMP2, MMP28, MND1, MORF4L1, MPP2, MRAS, MRGPRX3, MRPL33, MRPL42, MRPL50, MRPS16, MRPS21, MRPS33, MRPS6, MRTFA, MSANTD4, MT-ND3, MT-ND4L, MT-ND5, MT-ND6, MT2A, MTA2, MTCL2, MTERF1, MTF1, MTHFD2L, MTLN, MTMR10, MTMR12, MTMR14, MTMR4, MTOR, MTR, MYB, MYBBP1A, MYBPC1, MYD88, MYH10, MYH14, MYH9, MYL12B, MYL9, MYLK, MYO10, MYO9B, MZT1, NAA50, NACA, NACC1, NACC2, NAE1, NALCN, NAMPT, NANOS1, NAT10, NAT14, NAV1, NAV2, NBEA, NBEAL2, NCAM1, NCDN, NCK1, NCKIPSD, NCOA1, NCOA5, NCOA6, NCS1, NDRG1, NDST1, NDUFA1, NDUFA12, NDUFA3, NDUFA5, NDUFB1, NDUFB4, NDUFB5, NDUFB6, NDUFS5, NEDD1, NEDD4L, NEDD9, NEK6, NEO1, NES, NEU3, NEURL1B, NFASC, NFATC2IP, NFATC3, NFE2L3, NFIA, NFIB, NFIX, NFKBIZ, NFRKB, NFYB, NGEF, NHS, NHSL1, NIBAN1, NIPA2, NIPSNAP3A, NME1, NOAZFP, NOC2L, NOCT, NOL4L, NOL6, NOL9, NOLC1, NOM1, NOP10, NOP14, NOP9, NOTCH1, NOTCH2, NOTCH3, NPLOC4, NPTXR, NR3C1, NRTN, NSA2, NSF, NSMF, NSUN2, NT5C3A, NT5DC1, NT5DC3, NT5DC4, NT5E, NTNG1, NTRK2, NUCKS1, NUDCD2, NUDT12, NUP155, NUP214, NUP43, NUP50, NUP98, NUPR1, OBSL1, OCIAD1, OCIAD2, OCLN, ODR4, OSBPL2, OSR1, OTUD7B, P3H3, PADI2, PADI3, PAFAH1B2, PAFAH2, PAK2, PALLD, PALM2AKAP2, PAN2, PANX1, PBX1, PBX2, PCBP4, PCDH7, PCED1A, PCNX3, PCSK5, PCSK6, PCYOX1, PCYT1A, PDCD11, PDGFA, PDGFB, PDK4, PDLIM2, PDLIM5, PDPR, PECAM1, PES1, PEX26, PFDN2, PFDN4, PFDN5, PFKP, PGAM1, PGAM5, PHF19, PHF8, PHLDA1, PHLDB2, PHLPP2, PHRF1, PI3, PI4KA, PIGQ, PIP4K2A, PIP4K2B, PIP5K1A, PITX1, PKIB, PLA2G15, PLA2G4A, PLA2R1, PLAT, PLCB3, PLCG2, PLEC, PLEKHA6, PLEKHB2, PLEKHG2, PLEKHM3, PLIN3, PLPP5, PLRG1, PLSCR1, PLXDC2, PLXND1, PMEPA1, PNLIPRP3, PNPO, POC1B, PODXL, POFUT1, POLD1, POLE, POLE4, POLH, POLR1A, POLR1B, POLR2A, POLR2D, POLR2K, POLR2L, POLR2M, POLR3A, POLR3H, POMK, PON2, POP1, PPARG, PPARGC1B, PPIL4, PPP1CC, PPP1R15B, PPP1R37, PPP1R9B, PPP2R2B, PPP2R5D, PPRC1, PRDM4, PRDM8, PRELID3B, PRKAR2A, PRKDC, PRMT2IP, PRNP, PROCR, PROSER1, PRPF6, PRPF8, PRR12, PRR5L, PRRC2B, PRSS22, PRSS23, PRUNE2, PSCA, PSIP1, PSMB9, PSMD2, PSME1, PTDSS1, PTGES, PTGFRN, PTHLH, PTN, PTPN14, PTPRJ, PTPRZ1, PTX3, PUM3, PVR, PYCARD, PYCR2, QNG1, QPCT, RAB11FIP3, RAB11FIP5, RAB15, RAB26, RAB28, RAB3D, RAB5IF, RAB8A, RABL6, RAD54L2, RAF1, RALB, RALGPS2, RAP2B, RAPGEF1, RARRES1, RASA1, RASSF3, RASSF6, RASSF8, RBBP5, RBM14, RBM19, RBM28, RBSN, RBX1, RCC2, RCCD1, RCN2, RCOR1, RECQL, RFXAP, RGMA, RGP1, RGS2, RGS9, RHBDF2, RIMKLA, RIMS3, RIN2, RIPK4, RIT1, RITA1, RMND5A, RNF144B, RNF150, RNF168, RNF169, RNF19A, RNF24, RNF31, ROMO1, RORB, ROS1, RPA3, RPAP1, RPL10, RPL12, RPL21, RPL22, RPL22L1, RPL27, RPL28, RPL31, RPL34, RPL35A, RPL36, RPL36AL, RPL37A, RPL38, RPL39, RPL41, RPL7L1, RPLP1, RPLP2, RPRD2, RPS11, RPS12, RPS19, RPS21, RPS24, RPS25, RPS26, RPS27, RPS27A, RPS28, RPS29, RPS9, RPTOR, RREB1, RRP12, RRP1B, RSRC2, RUBCN, RUMY2, RUMY3, RUMY4, RUSC2, S100A10, S100A11, S100A2, S100A4, S100A6, S100A8, S100A9, S100P, SAA1, SAA2, SACK1F, SAPCD2, SAR1A, SAT1, SATB1, SBF1, SCAMP5, SCAP, SCARA3, SCD, SCNN1B, SCOC, SCP2, SCPEP1, SCRN1, SCYL2, SDC2, SDC3, SDCBP, SDHAF4, SDHD, SEC14L1, SEC16A, SEC23A, SEC24C, SEC61B, SEC61G, SELENBP1, SELENOI, SEMA3A, SEMA3D, SEMA3F, SEMA6B, SEMA7A, SERF2, SERPINB1, SERPINB8, SERPINE1, SF3A1, SF3B2, SF3B3, SF3B6, SFXN1, SGCE, SGK1, SGPL1, SH3BGRL, SH3BP4, SH3D19, SH3PXD2B, SHANK2, SHF, SHISA2, SHISA9, SIAE, SIK2, SIPA1L3, SKI, SKP1, SLC15A4, SLC16A3, SLC16A7, SLC20A1, SLC22A23, SLC23A2, SLC25A15, SLC25A23, SLC25A44, SLC26A2, SLC26A6, SLC27A4, SLC27A5, SLC35B4, SLC35E1, SLC35E2B, SLC35F6, SLC37A2, SLC37A3, SLC38A12, SLC38A7, SLC39A10, SLC39A9, SLC43A2, SLC45A4, SLC48A1, SLC4A2, SLC4A7, SLC4A8, SLC6A14, SLC6A15, SLC7A5, SLC7A6, SLFN5, SLITRK6, SLPI, SMARCA4, SMARCC1, SMARCD1, SMC1A, SMCR8, SMDT1, SMG6, SMIM19, SMIM30, SMOC1, SMPD4, SNCA, SNCG, SNRNP200, SNRNP27, SNRPD2, SNRPE, SNRPF, SNRPG, SNX16, SNX27, SNX6, SOCS2, SOD1, SON, SOS2, SOSTDC1, SP8, SPAG1, SPAG16, SPARC, SPECC1L, SPEN, SPESP1, SPOCK1, SPRING1, SPRR2D, SPSB1, SPTAN1, SPTBN1, SPTBN2, SPTSSB, SQLE, SQOR, SRC, SRCIN1, SRF, SRGAP1, SRP14, SRP9, SRRD, SRSF5, SS18, SSH2, SSR4, ST3GAL1, ST3GAL2, STAC2, STAT3, STAU2, STK10, STK40, SUB1, SUFU, SUMF1, SUPT6H, SURF4, SUSD6, SWAP70, SYF2, SYNM, SYPL1, TAF1A, TAF1D, TAGLN, TANC2, TBC1D15, TBC1D24, TBC1D9B, TBCA, TCEAL8, TCEAL9, TCN1, TCOF1, TCP11L1, TCTN1, TDRD5, TECPR1, TEKTIP1, TENT2, TET3, TEX2, TEX261, TFB1M, TFCP2L1, TFIP11, TGFA, TGFBR3, TGFBRAP1, THBS1, TIMCC, TIMM13, TJP1, TLE3, TLN1, TLN2, TLR4, TM4SF18, TMA16, TMA7, TMED4, TMED8, TMEM120B, TMEM127, TMEM128, TMEM131L, TMEM135, TMEM14C, TMEM154, TMEM167B, TMEM245, TMEM258, TMEM45A, TMEM63A, TMEM63C, TMEM68, TMEM97, TMSB10, TMSB4X, TMX2, TMX4, TNC, TNFAIP8, TNFRSF10A, TNFRSF10B, TNFSF14, TNFSF15, TNRC6C, TNS1, TNS4, TOMM40, TOMM7, TONSL, TOP3A, TOP3B, TOR1AIP2, TP53, TP53I11, TPM1, TPM2, TPRG1, TPRN, TRAF3, TRAK2, TRAM2, TRIM11, TRIM25, TRIM29, TRIM35, TRIP12, TRIQK, TRMT10A, TRMT11, TRMT112, TRMT6, TRRAP, TRUB2, TSC2, TSC22D1, TSC22D2, TSPAN1, TSPAN33, TSR1, TTC8, TTI1, TTPAL, TTYH3, TUBA1A, TUBE1, TUBGCP4, TUFT1, TWF1, TWSG1, TXN, TXNDC17, TXNDC5, TXNIP, TYW3, UBA3, UBA52, UBE2E3, UBE2G2, UBE2O, UBE2Z, UBE3B, UBE4A, UBE4B, UBL5, UBN1, UBQLN4, UBR4, UFM1, UNC13B, UNC45A, UNC5B, UNC5CL, UQCC2, UQCR10, UQCRB, UQCRH, UQCRQ, URB1, URB2, UROS, USF2, USO1, USP22, USP40, USP7, UTP11, UXS1, UXT, VAMP4, VCL, VDR, VGLL3, VKORC1L1, VLDLR, VPS13D, VPS18, VPS51, VPS53, VSIG10, VWDE, WBP1, WBP1L, WBP4, WDFY2, WDR1, WDR19, WDR37, WDR81, WFS1, WNK1, WNK2, WNT9A, WSB2, WWC1, WWP2, XDH, XPO5, XPO6, XPO7, XRCC4, YEATS2, YLPM1, YPEL5, YWHAB, ZBED11, ZBED4, ZBED5, ZC3H12A, ZC3H3, ZC3H4, ZC3H6, ZC3HAV1, ZCCHC10, ZDHHC18, ZDHHC5, ZFAND1, ZFAND6, ZFTA, ZFYVE26, ZFYVE9, ZG16B, ZHX3, ZIC2, ZKSCAN2, ZNF112, ZNF142, ZNF226, ZNF25, ZNF260, ZNF264, ZNF274, ZNF280D, ZNF395, ZNF462, ZNF496, ZNF512B, ZNF609, ZNF629, ZNF692, ZNF70, ZNF711, ZNF746, ZNF777, ZNF778, ZNFX1, ZSWIM8, ZZEF1
